Paper: PMC9196334 (part 1 of 4)
Gene lists read by software from the paper's tables and supplementary files (Rummagene). Names were converted to human gene symbols, whatever the organism studied; row order is not kept.

Column: Table_1.xlsx-Table_S6-Table_S6_The_genes_on_17_modules_by_WGCNA_analysis
Caption: data mainly included age, gender, tumor stage, and overall survival time, as shown in **Supplementary Tables S1 and S2**  Click here for additional data file
Genes (2340): A2M, A2ML1, A4GALT, AAK1, AASS, ABCA1, ABCA3, ABCC9, ABCD1, ABCG2, ABHD11, ABHD14B, ABHD4, ABHD8, ABI3BP, ABLIM3, ABO, ABTB1, ABTB2, ABTB3, ACACB, ACAN, ACE, ACHE, ACKR1, ACKR3, ACOT11, ACSL1, ACTA2, ACTC1, ACTG2, ACTN1, ACY1, ADAM12, ADAM19, ADAM23, ADAM33, ADAMTS1, ADAMTS10, ADAMTS12, ADAMTS14, ADAMTS15, ADAMTS16, ADAMTS2, ADAMTS4, ADAMTS5, ADAMTS7, ADAMTS8, ADAMTS9, ADAMTSL2, ADAMTSL3, ADAMTSL4, ADAP1, ADARB1, ADCY4, ADCY5, ADCY9, ADCYAP1, ADH1B, ADH6, ADIPOQ, ADORA1, ADORA2B, ADPRH, ADRA2A, ADSS1, AEBP1, AFAP1, AFAP1L1, AGFG2, AGPAT4, AGRN, AGTR1, AHDC1, AHNAK, AHNAK2, AIF1L, AKAP12, AKAP13, AKR1B1, AKR1C1, AKR7A3, AKT3, ALDH1A3, ALDH1L2, ALDH3A1, ALPK3, ALPL, AMIGO1, AMIGO2, AMN, AMOTL1, AMOTL2, AMPD3, ANGPT1, ANGPT2, ANGPTL1, ANGPTL2, ANGPTL4, ANKRD29, ANKRD50, ANKRD52, ANKRD65, ANKRD9, ANO1, ANO5, ANO6, ANTXR1, ANTXR2, ANXA1, ANXA5, ANXA6, AOC3, AOPEP, AOX1, AP1G2, AP1S1, AP1S2, APBA2, APBB1, APBB2, APH1B, APLN, APLNR, APLP1, APOD, APOLD1, APP, AQP1, ARAP1, ARAP3, ARC, ARHGAP10, ARHGAP22, ARHGAP23, ARHGAP24, ARHGAP29, ARHGAP31, ARHGAP6, ARHGEF1, ARHGEF10, ARHGEF15, ARHGEF16, ARHGEF17, ARHGEF18, ARHGEF25, ARHGEF26, ARHGEF3, ARHGEF37, ARHGEF4, ARHGEF40, ARID5A, ARID5B, ARL4C, ARL4D, ARL9, ARLN, ARMCX1, ARMCX2, ARMCX4, ARMCX6, ARNT2, ARPC1B, ARRB1, ARRDC4, ARSB, ARSI, ARSJ, ARSL, ARTN, ASAP1, ASAP3, ASB2, ASL, ASPN, ASPNAT, ASS1, ATF3, ATL1, ATN1, ATOSB, ATP10A, ATP1A2, ATP2B4, ATP2C2, ATP6V0C, ATP6V1B1, ATP8B2, ATRN, ATXN1, AVPR1A, AVPR2, AXL, AZIN2, B3GALNT1, B3GALT4, B3GNT9, BACE1, BAG2, BAG3, BAHCC1, BAIAP2L1, BAIAP2L2, BASP1, BCAM, BCAR3, BCAT1, BCHE, BCL2L14, BCL6, BCL6B, BCL9L, BDH1, BDKRB1, BDKRB2, BEX1, BEX4, BGN, BHLHE22, BHLHE40, BHLHE41, BHMT2, BICC1, BICD1, BIK, BIRC7, BMERB1, BMF, BMP1, BMP3, BMP5, BMP6, BMP8A, BMP8B, BMX, BNC2, BNIP2, BNIP3, BOC, BOK, BPGM, BRME1, BSPRY, BST1, BTBD19, BTG1, BTG2, C10orf95, C11orf21, C11orf96, C14orf132, C16orf89, C19orf73, C1QTNF1, C1QTNF3, C1QTNF6, C1R, C1RL, C1S, C1orf210, C1orf216, C1orf53, C1orf54, C2CD4A, C3, C3orf18, C3orf70, C3orf80, C4BPA, C5orf46, C6orf15, C6orf52, C7, C8orf88, CA11, CACNA1C, CACNA1H, CACNA2D1, CACNA2D4, CACNB2, CADM1, CADM3, CADM4, CALB2, CALCOCO1, CALCRL, CALD1, CALHM2, CALML4, CALU, CAMTA2, CAP2, CAPG, CAPN12, CAPN2, CAPN6, CARD11, CARD14, CARD6, CARTPT, CASKIN2, CASP5, CASQ2, CAV1, CAV2, CBLC, CBX6, CBX7, CC2D1A, CC2D2A, CCBE1, CCDC102A, CCDC102B, CCDC106, CCDC136, CCDC24, CCDC3, CCDC50, CCDC69, CCDC71L, CCDC8, CCDC80, CCDC88A, CCDC88B, CCL11, CCL2, CCL20, CCL21, CCL26, CCL28, CCN1, CCN2, CCN4, CCN5, CCNO, CD109, CD1A, CD1C, CD200, CD207, CD248, CD34, CD36, CD59, CD70, CD82, CD93, CD99, CD99L2, CDC42BPB, CDC42EP3, CDH11, CDH13, CDH2, CDH5, CDIP1, CDK14, CDK18, CDK5R2, CDKN1C, CDKN2A, CDKN2B, CDO1, CDR2L, CDX1, CDYL2, CEBPB, CELSR1, CEP15, CERCAM, CERK, CERS4, CES3, CFAP92, CFB, CFH, CFI, CFL2, CH25H, CHD3, CHFR, CHGB, CHL1, CHN1, CHPF, CHRD, CHRDL1, CHRDL2, CHRM2, CHRNA1, CHRNA3, CHRNB1, CHST1, CHST10, CHST14, CHST15, CHST3, CHST6, CHST7, CHSY1, CHSY3, CIART, CIC, CIDEA, CIDEC, CILP, CILP2, CIMAP3, CKB, CLCF1, CLDN11, CLDN2, CLDN5, CLDN7, CLDND2, CLEC11A, CLEC14A, CLEC1A, CLEC5A, CLIC4, CLIC6, CLIP3, CLIP4, CLMP, CLRN3, CLSTN2, CLSTN3, CLU, CMA1, CMTM3, CMTM7, CNKSR1, CNN1, CNN3, CNOT12, CNRIP1, CNTD1, CNTFR, CNTLN, CNTNAP1, COL10A1, COL11A1, COL12A1, COL13A1, COL14A1, COL15A1, COL16A1, COL18A1, COL1A1, COL1A2, COL27A1, COL3A1, COL4A1, COL4A2, COL4A4, COL4A5, COL5A1, COL5A2, COL5A3, COL6A1, COL6A2, COL6A3, COL7A1, COL8A1, COL8A2, COL9A1, COL9A2, COLEC11, COLEC12, COLGALT2, COMP, COPZ2, CORIN, CORO2A, CORO2B, COX4I2, COX7A1, COX7B, COXFA4L2, CPA3, CPE, CPED1, CPNE7, CPNE8, CPPED1, CPQ, CPXM1, CPXM2, CRABP1, CRABP2, CREB3L2, CREB5, CREG2, CRIP2, CRISPLD1, CRISPLD2, CRMP1, CRTAC1, CRYAB, CRYBG3, CRYM, CSDC2, CSF2, CSF3, CSGALNACT1, CSGALNACT2, CSPG4, CSRNP1, CSRP1, CSRP2, CST1, CST2, CST4, CST6, CTF1, CTHRC1, CTIF, CTSF, CTSG, CTSH, CTSK, CTSO, CTSZ, CXCL1, CXCL12, CXCL2, CXCL3, CXCL5, CXCL6, CYB5R3, CYBRD1, CYGB, CYP1B1, CYP26B1, CYP2U1, CYP4F12, CYP7B1, CYS1, CYSTM1, CYTH3, CYTL1, CYYR1, DAAM2, DAB2, DACT1, DACT3, DAPK1, DAPL1, DBN1, DCBLD2, DCHS1, DCLK2, DCN, DDIT4, DDIT4L, DDR2, DEFB1, DEGS1, DEGS2, DENND2B, DENND5A, DENND5B, DES, DEXI, DIO2, DIP2C, DIPK1B, DIPK2B, DIRAS1, DIRAS3, DIXDC1, DKK1, DKK2, DKK3, DLC1, DLG4, DLG5, DLL4, DLX5, DLX6, DMD, DMPK, DMXL2, DNAAF9, DNAJB4, DNAJB5, DNALI1, DNER, DNM1, DOCK11, DOCK4, DOK4, DOK5, DPT, DPYSL2, DPYSL3, DPYSL4, DSE, DST, DTNA, DTX1, DTX3, DUOX2, DUOXA2, DUSP1, DUSP10, DUSP14, DUSP2, DUSP5, DYNC1H1, DYNC1I1, DYSF, DZIP1, EBF1, EBF4, EBP, ECE1, ECEL1, ECM1, ECM2, ECRG4, ECSCR, EDA2R, EDIL3, EDN1, EDNRA, EDNRB, EEF1A2, EFCC1, EFEMP1, EFEMP2, EFHD1, EFNA5, EFNB3, EFS, EGFL6, EGFL7, EGFLAM, EGR1, EGR2, EGR3, EHBP1L1, EHD2, EHD3, EID1, ELAPOR2, ELF3, ELFN1, ELK3, ELL2, ELMO1, ELN, ELOVL5, EMB, EMCN, EME2, EMID1, EMILIN1, EML1, EMP1, EMP3, ENG, ENHO, ENOX1, ENPEP, ENTPD1, ENTPD2, ENTPD3, ENTREP1, EOGT, EPAS1, EPHA10, EPHA3, EPHA4, EPHA7, EPHB1, EPHB2, EPHB3, EPHB6, EPHX1, EPHX2, EPHX3, EPN3, EPS8L3, EPYC, ERC1, ERG, ERRFI1, ESAM, ESM1, ESPNL, ESRRA, ETNK2, ETS1, ETV1, ETV5, EVA1A, EVA1B, EVA1C, EVC, EXOC3L1, EXOC3L4, EYA2, F13A1, F2R, F2RL2, F2RL3, F5, F8, FA2H, FAAH, FABP3, FABP4, FADS2, FADS3, FAM107A, FAM107B, FAM110D, FAM114A1, FAM117A, FAM131B, FAM13B, FAM167B, FAM168A, FAM171B, FAM20C, FAM229B, FAM3D, FAM43A, FAM50B, FAP, FAT4, FAXDC2, FBLN1, FBLN2, FBLN5, FBN1, FBN2, FBXL2, FBXL5, FBXL7, FBXL8, FBXO17, FBXO27, FBXO32, FCAMR, FCER1A, FCHSD2, FER, FERMT2, FES, FEZ1, FGD1, FGD5, FGF18, FGF2, FGF7, FGF9, FGFR1, FGFR2, FGFR3, FHL1, FHL3, FHL5, FHOD3, FIBIN, FILIP1, FILIP1L, FJX1, FKBP10, FKBP14, FKBP1B, FKBP5, FKBP7, FLII, FLNA, FLNB, FLNC, FLT1, FLT4, FMNL3, FMO2, FMO3, FMOD, FN1, FN3K, FNBP1, FNDC1, FNDC4, FOLH1, FOS, FOSB, FOSL1, FOSL2, FOXC1, FOXC2, FOXF1, FOXF2, FOXJ1, FOXL1, FOXN3, FOXO1, FOXP2, FOXS1, FRAS1, FRMD6, FRY, FRZB, FSCN1, FST, FSTL1, FSTL3, FTH1, FURIN, FUT2, FUT3, FUT6, FUZ, FXYD3, FXYD4, FXYD5, FXYD6, FYCO1, FYN, FZD1, FZD2, FZD4, FZD7, GAA, GAB2, GABARAPL1, GABRD, GADD45A, GADD45B, GAL3ST4, GALC, GALE, GALNT10, GALNT14, GALNT15, GALNT18, GAMT, GAP43, GAS1, GAS2L1, GAS7, GASK1A, GASK1B, GATA2, GATM, GBGT1, GCAT, GDF11, GDF15, GEM, GFPT2, GFRA1, GFRA3, GGT1, GGT5, GGT6, GHR, GJA1, GJA4, GJA5, GJB2, GJB4, GJB6, GJC1, GLB1L, GLB1L2, GLI1, GLI2, GLI3, GLIPR1, GLIS2, GLIS3, GLT8D2, GLUL, GLYATL1, GLYCTK, GNAI1, GNAI2, GNAL, GNAO1, GNAZ, GNB4, GNG11, GNG7, GNG8, GNS, GOLT1A, GPA33, GPAT2, GPBAR1, GPC1, GPC6, GPER1, GPIHBP1, GPM6A, GPM6B, GPR155, GPR161, GPR176, GPR20, GPR27, GPR35, GPR4, GPR68, GPRASP1, GPRC5B, GPRC5C, GPRC5D, GPSM1, GPT, GPT2, GPX2, GPX3, GPX7, GPX8, GRAMD1B, GRAP, GRB10, GREM1, GREM2, GRK5, GRN, GRP, GSAP, GSDMB, GSN, GSTM3, GSTM4, GSTO2, GULP1, GXYLT2, GYPC, H6PD, HADH, HAND1, HAND2, HAS1, HAS2, HBEGF, HCFC2, HCRT, HDC, HDHD3, HECW2, HEG1, HERC1, HERC5, HES5, HES6, HEXIM1, HEY1, HEY2, HEYL, HGD, HGF, HHEX, HHIP, HHIPL1, HIC1, HIF1A, HIF3A, HIP1, HIVEP2, HLX, HMCN1, HMCN2, HNF1B, HOMER3, HOOK3, HOPX, HOXA10, HOXA11, HOXA13, HOXA4, HOXB13, HOXB2, HOXB4, HOXB5, HOXB8, HOXB9, HOXC10, HOXC4, HOXC6, HOXC9, HOXD10, HOXD11, HOXD13, HOXD8, HOXD9, HPGDS, HR, HS3ST3A1, HS3ST4, HSD11B2, HSD17B14, HSD17B6, HSF4, HSPA12A, HSPA12B, HSPA6, HSPB1, HSPB6, HSPB7, HSPB8, HSPG2, HTR2B, HTRA1, HTRA3, HYCC1, IBSP, ICAM2, ID1, ID3, ID4, IDS, IER2, IER3, IER5L, IFFO1, IFI27L2, IGDCC4, IGF1R, IGFBP3, IGFBP4, IGFBP5, IGFBP6, IGFBP7, IGFBPL1, IGFL1, IGFL2, IGSF9B, IKBIP, IL11, IL11RA, IL13RA2, IL17A, IL17RD, IL17RE, IL1A, IL1R1, IL24, IL3RA, IL6, ILK, INA, INHBA, INHBB, INMT, INSC, IQSEC1, IRAG1, IRAK2, IRAK3, IRF5, IRS1, ISLR, ISM1, ISYNA1, ITGA1, ITGA11, ITGA5, ITGA7, ITGA9, ITGAV, ITGB1, ITGB3, ITGB5, ITGBL1, ITIH5, ITM2B, ITPR1, ITPRIP, ITPRIPL2, JAG1, JAM2, JAM3, JAZF1, JPH2, JUN, JUNB, KANK2, KANK3, KANK4, KAT2B, KATNAL1, KAZALD1, KCND3, KCNE4, KCNF1, KCNG1, KCNH2, KCNJ8, KCNMA1, KCNMB1, KCNQ1, KCNS3, KCTD11, KCTD12, KCTD15, KDM6B, KDR, KIAA0040, KIAA0513, KIAA1549L, KIAA1755, KIF12, KIF1C, KIF25, KIF26A, KIF26B, KIF3C, KIF7, KIFC3, KIT, KL, KLF10, KLF11, KLF12, KLF13, KLF2, KLF6, KLF7, KLF9, KLHDC8B, KLHDC9, KLHL13, KLHL2, KLHL21, KLHL5, KLK10, KLK6, KLK7, KLK8, KRABD3, KRT12, KRT14, KRT16, KRT6A, KRT6B, KRT7, KRT80, KRT81, KRTCAP3, L1CAM, LAMA2, LAMA4, LAMA5, LAMB1, LAMB2, LAMB3, LAMC1, LAMC2, LAMC3, LAMP5, LARP6, LATS2, LAYN, LBH, LBP, LCAT, LCN12, LCN2, LDB2, LDB3, LDLRAD4, LDOC1, LEF1, LEP, LEPR, LEPROT, LGALS1, LGALS4, LGI2, LGI4, LHX6, LIF, LIMCH1, LIMS1, LIMS2, LINGO1, LIX1L, LLGL2, LMCD1, LMNA, LMNTD2, LMO2, LMO3, LMOD1, LOX, LOXL1, LOXL2, LOXL3, LOXL4, LPAR1, LPAR6, LPL, LPP, LRCH2, LRFN1, LRG1, LRIG1, LRP1, LRP12, LRRC15, LRRC17, LRRC3, LRRC32, LRRC4, LRRC8A, LRRK2, LRRN1, LRRN2, LRRN4CL, LRRTM1, LSAMP, LTBP1, LTBP2, LTBP3, LTBP4, LUM, LXN, LY6H, LYNX1, LYPD3, LYPD6B, LYVE1, LZTS1, LZTS2, MAB21L2, MACF1, MACROD1, MAF, MAFF, MAGED1, MAGED2, MAGEE1, MAGEH1, MAGIX, MAMDC2, MAML2, MAMLD1, MAN1C1, MAOB, MAP1A, MAP1B, MAP3K14, MAP3K3, MAP3K6, MAP3K7CL, MAP4K4, MAP7D1, MAP7D3, MAP9, MAPK11, MAPK8IP1, MAPRE2, MARCO, MARK1, MARVELD1, MASP1, MAST4, MAT1A, MATN3, MB21D2, MCAM, MCC, MCEMP1, MCL1, MCTP1, MDFI, MDFIC, ME3, MEDAG, MEF2A, MEF2C, MEGF6, MEGF8, MEIS1, MEIS2, MEIS3, MEOX1, MEOX2, MERTK, MEX3B, MFAP2, MFAP4, MFAP5, MFGE8, MFSD2A, MGAT3, MGP, MICAL2, MID2, MIEN1, MIOX, MITF, MKX, MLLT11, MME, MMP1, MMP10, MMP11, MMP13, MMP14, MMP17, MMP19, MMP2, MMP3, MMP7, MMP8, MMRN1, MMRN2, MN1, MNX1, MOCS1, MORN5, MOXD1, MPDZ, MPST, MPZ, MR1, MRAS, MRC2, MRGPRF, MS4A2, MSC, MSN, MSRB3, MST1R, MSX1, MTCL1, MTSS2, MTURN, MXRA5, MXRA7, MXRA8, MYADM, MYCT1, MYH10, MYH11, MYH9, MYL3, MYL5, MYL6B, MYL9, MYLK, MYO1C, MYO5A, MYO7B, MYOCD, MYOF, MYOM1, N4BP3, NAALADL1, NAB2, NACC2, NAP1L3, NAP1L5, NAT14, NAT2, NATD1, NAV1, NBEA, NCALD, NCBP2AS2, NCKAP5L, NCOA1, NCS1, NDN, NDP, NDRG1, NDRG2, NDST1, NEDD9, NEFL, NES, NEXN, NFASC, NFATC4, NFIC, NFIL3, NFIX, NFKB2, NFKBIZ, NGF, NGFR, NHERF2, NIBAN1, NID1, NID2, NIN, NINJ1, NINJ2, NINL, NKX2-3, NKX3-2, NLGN2, NLRP1, NLRP2, NLRX1, NME5, NMNAT2, NMNAT3, NMUR1, NNAT, NNMT, NOS2, NOS3, NOTCH2, NOTCH3, NOTCH4, NOX4, NOXA1, NPM2, NPR1, NPR2, NPR3, NPTX1, NPTX2, NPTXR, NPY1R, NR2F1, NR2F2, NR3C1, NR4A1, NR4A2, NR4A3, NRARP, NRCAM, NREP, NRIP3, NRM, NRN1, NRP1, NRP2, NRSN2, NRXN2, NRXN3, NSG1, NSUN7, NTM, NTN1, NTN4, NTRK2, NTSR1, NUAK1, NUDT11, NUMBL, NUPR1, NXN, NXPH3, NXPH4, OBSCN, OBSL1, OCA2, OCIAD2, ODAM, OGFRL1, OGN, OLFM1, OLFM2, OLFML1, OLFML2A, OLFML2B, OLFML3, OLR1, OMD, OPN1SW, OPN3, OPTN, OR51E1, OR51E2, ORAI2, OSBPL1A, OSBPL5, OSBPL7, OSMR, OSR1, OSTM1, OVGP1, OVOL2, OXTR, P2RY14, P4HA3, PACS1, PAEP, PAG1, PALLD, PALM, PALMD, PAM, PAMR1, PANX2, PAPLN, PAQR7, PAQR8, PARP6, PARP8, PARVB, PBX1, PBX3, PBXIP1, PCBP3, PCDH12, PCDH17, PCDH18, PCDH19, PCDH7, PCDHB11, PCDHB13, PCDHB14, PCDHB15, PCDHB16, PCDHB2, PCDHB4, PCDHB7, PCDHB8, PCDHGB5, PCDHGB6, PCDHGB7, PCDHGC3, PCED1B, PCGF2, PCK2, PCOLCE, PCOLCE2, PCP4, PCP4L1, PCSK5, PDE10A, PDE1A, PDE2A, PDE3A, PDE4A, PDE5A, PDGFA, PDGFB, PDGFC, PDGFD, PDGFRA, PDGFRB, PDGFRL, PDHA1, PDIA2, PDK4, PDLIM2, PDLIM3, PDLIM4, PDLIM7, PDPN, PDX1, PDZD4, PDZK1IP1, PDZRN3, PDZRN4, PEA15, PEAR1, PECAM1, PEG10, PELI2, PELI3, PENK, PER3, PF4V1, PFKFB3, PFN2, PGBD1, PGBD5, PGF, PGM1, PGM2L1, PGM5, PHGR1, PHLDA1, PHLDA3, PHLDB1, PHLDB2, PHYHD1, PHYHIP, PI15, PI16, PI4KA, PIAS3, PIGR, PIK3IP1, PIM1, PINK1, PJA1, PKD2, PKIA, PKIG, PKN1, PLA1A, PLA2G2C, PLA2G4C, PLA2G5, PLAAT1, PLAAT3, PLAAT5, PLAC9, PLAT, PLAU, PLAUR, PLB1, PLBD2, PLEKHA4, PLEKHG1, PLEKHG2, PLEKHH2, PLIN1, PLIN2, PLIN3, PLIN4, PLK2, PLK3, PLN, PLOD1, PLOD2, PLP1, PLP2, PLS3, PLSCR4, PLTP, PLVAP, PLXDC1, PLXDC2, PLXNA1, PLXNB3, PLXND1, PMP22, PNCK, PNMA1, PNMA2, PNPLA4, PNRC1, PODN, PODNL1, PODXL, PODXL2, POFUT4, POGLUT2, POLR2A, POLR3GL, POPDC1, POPDC2, POPDC3, POSTN, PPARD, PPBP, PPFIBP1, PPIC, PPL, PPP1R12B, PPP1R14A, PPP1R15A, PPP1R18, PPP1R1A, PPP1R1B, PPP1R3B, PPP1R3C, PPP2R3A, PPP4R1, PPT1, PRAF2, PRCP, PRELP, PRG4, PRICKLE1, PRICKLE2, PRIMA1, PRKAA2, PRKD1, PRKG1, PRNP, PROM2, PROS1, PRPF8, PRR16, PRR22, PRRT2, PRRX1, PRRX2, PRSS23, PRSS3, PRUNE2, PSD, PTGER3, PTGES, PTGFR, PTGIR, PTGIS, PTGS1, PTGS2, PTHLH, PTK7, PTMS, PTN, PTPN13, PTPN14, PTPRM, PTPRS, PTPRU, PTX3, PXDC1, PXDN, PXMP2, PYGL, QKI, RAB13, RAB17, RAB23, RAB25, RAB29, RAB30, RAB31, RAB38, RAB3B, RAB3IL1, RAB6B, RAB7B, RAI1, RAI14, RAI2, RAMP1, RAMP2, RAMP3, RAPGEF4, RARA, RARB, RARRES2, RASA3, RASGRF2, RASIP1, RASL11B, RASL12, RASSF8, RASSF9, RBM24, RBM43, RBMS1, RBP4, RBP5, RBP7, RBPMS, RBPMS2, RCAN1, RCAN2, RCBTB2, RCN3, RDX, RECK, RECQL, REEP2, RELB, REM1, RERG, RET, RETN, RFTN1, RGCC, RGL1, RGMA, RGS16, RGS2, RGS4, RGS5, RHBDF2, RHOB, RHOBTB1, RHOBTB2, RHOJ, RHOQ, RIMBP2, RIMKLA, RIMKLB, RIN2, RIN3, RNF122, RNF144A, RNF150, RNF152, RNF186, RNF212, RNF217, RNF24, ROBO1, ROBO2, ROBO4, ROR1, ROR2, RPL10L, RPL29, RPL35, RPL36, RPL39L, RPRM, RPS18, RPS3, RPS6, RPS6KA2, RRAD, RRAGD, RRAS, RSPH1, RSPO3, RTN1, RTN2, RTN4RL2, RUNDC3A, RUNDC3B, RUNX2, RUSC2, S100A1, S100A13, S100A2, S100A3, S100A4, S100P, S1PR1, S1PR3, SACK1F, SACS, SALL1, SALL2, SAMD11, SAMD4A, SASH1, SBK1, SCARA3, SCARF2, SCD5, SCEL, SCG2, SCG3, SCG5, SCGN, SCN1B, SCN7A, SCRN1, SCT, SCUBE2, SCUBE3, SDC2, SDC3, SDK1, SEC14L2, SEC24D, SELE, SELENBP1, SELP, SEMA3A, SEMA3G, SEMA4C, SEMA4G, SEMA6B, SEMA7A, SERINC1, SERPINA5, SERPINB2, SERPINE1, SERPINE2, SERPINF1, SERPING1, SERPINH1, SERPINI1, SERTAD2, SERTAD4, SETBP1, SEZ6L2, SFRP1, SFRP2, SFRP4, SFRP5, SFTA2, SFXN3, SGCA, SGCB, SGCD, SGCE, SGSM2, SH2D3C, SH3BGR, SH3BGRL, SH3BP5, SH3PXD2A, SH3PXD2B, SH3RF3, SHANK3, SHC3, SHD, SHISA2, SHISA3, SHISA4, SHISA6, SHROOM1, SIK1, SIPA1, SIRPA, SIX4, SIX5, SLAIN1, SLAMF9, SLC11A1, SLC12A4, SLC12A6, SLC16A2, SLC16A4, SLC16A7, SLC20A1, SLC20A2, SLC22A17, SLC22A4, SLC23A2, SLC24A3, SLC25A25, SLC25A5, SLC27A1, SLC29A1, SLC2A1, SLC2A10, SLC2A3, SLC2A4, SLC35G2, SLC37A1, SLC38A6, SLC39A6, SLC39A7, SLC40A1, SLC41A1, SLC43A2, SLC43A3, SLC44A4, SLC4A11, SLC4A3, SLC5A1, SLC66A3, SLC67A1, SLC7A2, SLC9B2, SLCO2A1, SLCO3A1, SLFN11, SLFN12, SLFN13, SLIT2, SLIT3, SLN, SMAD3, SMAD7, SMAGP, SMARCA1, SMARCD3, SMIM10, SMIM22, SMIM3, SMO, SMOC1, SMOC2, SMPD1, SMPD3, SMPDL3B, SMTN, SNAI1, SNAI2, SNAP25, SNCA, SNCAIP, SNCG, SNED1, SNN, SNPH, SNRPN, SNTA1, SNX18, SNX24, SOAT1, SOBP, SOCS2, SORBS1, SORBS2, SORBS3, SORCS2, SOX13, SOX15, SOX17, SOX18, SOX7, SOX8, SP5, SPARC, SPARCL1, SPECC1, SPESP1, SPHK1, SPIRE1, SPOCD1, SPOCK1, SPON1, SPP1, SPRY4, SPSB1, SRGAP2, SRPX, SRRM3, SSBP2, SSC5D, SSPN, SST, ST3GAL1, ST6GAL2, ST6GALNAC5, ST6GALNAC6, STAP2, STARD10, STARD13, STARD8, STC1, STC2, STEAP4, STK33, STMN2, STMN3, STOM, STON1, STRA6, STX2, STXBP1, SUGCT, SULF1, SULF2, SULT1C2, SULT1C4, SULT4A1, SUN2, SUSD2, SV2A, SVEP1, SVIL, SWAP70, SYDE1, SYN1, SYNC, SYNDIG1, SYNE1, SYNGR1, SYNM, SYNPO, SYNPO2, SYP, SYT11, SYT17, TAC1, TAC3, TACC1, TACR2, TACSTD2, TAFA5, TAGLN, TAMALIN, TANC2, TBC1D1, TBC1D2B, TBC1D8, TBC1D9, TBCEL, TBKBP1, TBL1X, TBX18, TBX2, TBX3, TCEA2, TCEAL2, TCEAL3, TCEAL4, TCEAL7, TCF21, TCF4, TCF7L1, TDRP, TEAD2, TECPR1, TEF, TEK, TEKT5, TENM3, TENM4, TFAP2C, TFPI, TFPI2, TGFB1, TGFB1I1, TGFB2, TGFB3, TGFBR1, TGFBR2, TGFBR3, THBD, THBS1, THBS2, THBS3, THBS4, THEM5, THRB, THSD4, THY1, TIE1, TIMP1, TIMP2, TIMP3, TIPE1, TIPE3, TJP3, TLCD1, TLE4, TLN1, TLR4, TLR5, TLX1, TM4SF1, TM4SF18, TM6SF2, TMC4, TMCC3, TMEM100, TMEM106C, TMEM119, TMEM121, TMEM125, TMEM132A, TMEM141, TMEM150C, TMEM158, TMEM171, TMEM200A, TMEM200B, TMEM204, TMEM220, TMEM25, TMEM255A, TMEM255B, TMEM45A, TMEM45B, TMEM47, TMEM52, TMEM54, TMEM71, TMEM88, TMOD1, TMOD2, TMPRSS2, TMT1A, TMTC1, TNC, TNFAIP6, TNFRSF12A, TNFRSF19, TNFSF11, TNFSF4, TNNI2, TNS1, TNS3, TNXB, TP53INP1, TP53INP2, TPBG, TPD52L1, TPM1, TPM2, TPM4, TPP1, TPPP3, TPRN, TPSAB1, TPSB2, TPSD1, TPST1, TRAM1L1, TRAM2, TRAPPC6A, TREML2, TRERF1, TRIL, TRIM15, TRIM31, TRIM47, TRIO, TRPC1, TRPM4, TRPM5, TRPS1, TRPV4, TSC22D3, TSHZ1, TSHZ2, TSHZ3, TSPAN11, TSPAN18, TSPAN2, TSPAN32, TSPAN4, TSPAN7, TSPAN9, TSPYL2, TSPYL4, TSPYL5, TST, TSTD1, TTC22, TTC28, TTC38, TTC39A, TTC9, TTYH2, TTYH3, TUBA1A, TUBB2A, TUBB2B, TUBB3, TUBB6, TUSC1, TUSC3, TWIST1, TWIST2, TWSG1, TXNIP, TYRP1, UBE2E2, UBTD1, UBXN10, UCHL1, UCN, UCN2, UGCG, ULK1, UNC5B, USP11, UST, VAMP1, VAMP2, VASH1, VASN, VAT1, VAT1L, VCAM1, VCAN, VCL, VEGFB, VEGFC, VGLL3, VIM, VIP, VLDLR, VOPP1, VPS37D, VSIG10L, VSTM2L, VSTM4, VWF, WASF1, WASF3, WDR81, WDTC1, WFDC1, WIPF3, WIPI1, WLS, WNT10A, WNT2, WNT5A, WNT5B, WNT7B, WNT9A, WT1, WWC2, WWC3, WWTR1, XDH, XG, XYLT1, YBX2, YPEL3, YPEL5, ZBTB4, ZBTB47, ZCCHC24, ZCWPW1, ZDBF2, ZEB2, ZFP28, ZFP36, ZFP36L1, ZFPM2, ZHX2, ZMAT3, ZMIZ1, ZNF134, ZNF185, ZNF211, ZNF25, ZNF256, ZNF264, ZNF281, ZNF300, ZNF304, ZNF329, ZNF331, ZNF334, ZNF347, ZNF362, ZNF415, ZNF423, ZNF469, ZNF511, ZNF512, ZNF512B, ZNF518B, ZNF521, ZNF528, ZNF532, ZNF570, ZNF610, ZNF618, ZNF662, ZNF692, ZNF71, ZNF750, ZNF853, ZNF880, ZNF883, ZNFX1, ZSCAN18, ZSWIM4, ZSWIM8, ZYX, ZZEF1

Column: Table_1.xlsx-Table_S6-Unnamed_1
Caption: data mainly included age, gender, tumor stage, and overall survival time, as shown in **Supplementary Tables S1 and S2**  Click here for additional data file
Genes (351): AADAT, ABCG1, ACACA, ACAT1, ACAT2, ACYP1, ANLN, APOBEC3B, ARHGAP11A, ASF1B, ASPM, ATAD2, AUNIP, AURKB, BANF1, BARD1, BIRC5, BLM, BLMH, BOLA3, BRCA1, BRI3BP, BRIP1, BUB1, BUB1B, C21orf58, C5orf34, C9orf40, CACYBP, CBX2, CCDC134, CCDC86, CCNA2, CCNB1, CCNB1IP1, CCNB2, CCNE1, CCNE2, CCNF, CDC20, CDC25A, CDC45, CDC6, CDC7, CDCA3, CDCA4, CDCA5, CDCA7L, CDCA8, CDK1, CDK4, CDKN3, CENPA, CENPE, CENPF, CENPH, CENPI, CENPK, CENPN, CENPU, CENPW, CEP55, CEP72, CHAC2, CHAF1A, CHAF1B, CHEK1, CHEK2, CHRNA5, CITED1, CKAP2L, CKS1B, CKS2, CLSPN, CNGA1, COA6, COQ3, COX16, CSTF2, CTNNAL1, CTPS1, CYP3A4, DARS2, DBF4, DCLRE1A, DCTPP1, DDIAS, DDX11, DEPDC1, DEPDC1B, DHCR24, DHFR, DHRS2, DLGAP5, DMRT2, DNA2, DNMT1, DONSON, DSCC1, DTL, DUT, DYNLT2B, E2F2, E2F7, E2F8, ECT2, ELL3, ELOVL6, EME1, ENO1, ENOSF1, ERCC6L, ESPL1, ETFA, EXO1, EZH2, FABP5, FAM111B, FAM216A, FAM81A, FANCA, FANCD2, FANCI, FBXO5, FEN1, FGFBP3, FIGNL1, FKBP4, FOXM1, FOXRED2, FUT1, FUT4, GCHFR, GEMIN4, GINS1, GINS2, GINS3, GINS4, GMNN, GNPNAT1, GOT1, GPHN, GPRIN1, GTF2A2, GTSE1, H2AZ1, HAS3, HAUS2, HELLS, HJURP, HMGB2, HMGB3, HMGN2, HMMR, HPRT1, INCENP, IQGAP3, IVD, JPH1, KIF11, KIF14, KIF15, KIF18A, KIF18B, KIF20A, KIF20B, KIF23, KIF2C, KIF4A, KIFC1, KNSTRN, KNTC1, KPNA2, L2HGDH, LARS2, LDHB, LIN9, LMNB1, LMNB2, LRP8, LRR1, LYAR, LYSMD2, MAD2L1, MANEAL, MANF, MASTL, MCM10, MCM2, MCM4, MCM6, MDC1, MELK, MIS18A, MKI67, MLEC, MND1, MOCOS, MORC4, MREG, MRPL39, MTBP, MTFR2, MTHFD1, MTHFD2, NASP, NCAPD2, NCAPG, NCAPG2, NCAPH, NDC1, NDC80, NEIL3, NEK2, NIPSNAP1, NME1, NMI, NOLC1, NUCLEOLIN, NUF2, NUP210, NUSAP1, ODC1, OIP5, ORC1, ORC6, PARPBP, PCSK9, PDCD11, PDIA3, PFAS, PFKM, PGAM1, PHGDH, PIF1, PKP2, PLCXD1, PLD6, PLK1, PLK4, PMAIP1, PNP, POC1A, POLE2, POLE3, POP1, PPIB, PPIL1, PRC1, PRDX3, PRIM1, PRIM2, PRMT5, PROC, PRPS1, PRTFDC1, PSAT1, PSMA4, PSMG1, PSRC1, PTTG1, RAB15, RACGAP1, RAD51, RAD51AP1, RAD54B, RAD54L, RCC1, RDM1, RFC4, RFWD3, RHNO1, RHOV, RIBC2, RMI1, RMI2, RNF39, RRM1, RRM2, SAP30, SASS6, SFXN2, SHC2, SHCBP1, SHMT2, SKA1, SKA2, SLC1A4, SLC25A33, SLC27A2, SLC35F2, SLIRP, SMC1A, SMC2, SMC4, SNRPD1, SNRPE, SNRPF, SNRPG, SOD1, SORD, SPAG5, SPC24, SPC25, SPDL1, SRD5A1, SRSF6, STIL, STRIP2, SUV39H2, SYCE2, TACC3, TBC1D31, TCF19, TCOF1, TFRC, TICRR, TIFA, TIMELESS, TIMM9, TIPIN, TLCD3A, TM7SF3, TMEM97, TNS4, TOP2A, TRIP13, TROAP, TTK, TUBA1B, TXN, TYMS, TYRO3, UBE2T, UGT8, UHRF1, ULBP3, UNG, USP1, USP13, VRK1, VSNL1, WDHD1, WDR43, WDR76, ZNF121, ZNF165, ZNF215, ZNF367, ZWILCH, ZWINT
